Source: Rummagene, which extracts columns of genes from supplementary tables. Genes are given as human symbols even where the study used another organism, and not in the table's order.

Genes (142): APOE, GPR146, HFE, CAPN3, TRIB1, ERGIC3, MYLIP, LACTB, FN1, GALNT2, HBS1L, TOP1, PLEC, MTMR3, ANGPTL8, KLHL8, PLTP, MPP3, PDXDC1, KCNK17, FRMD5, CYP7A1, BRCA2, CTF1, RSPO3, MET, SORT1, ABCA8, TRPS1, PHLDB1, PDE3A, CMTM6, PXK, DAGLB, CITED2, LDLR, NPC1L1, ILRUN, SMIM20, LIPG, MTARC1, FAM13A, FTO, EVI5, RAF1, SNX5, MAFB, ANGPTL4, HAS1, MC4R, INSR, TIMD4, OSBPL7, JMJD1C, UBASH3B, CETP, COBLL1, ACAD11, STARD3, RAB3GAP1, PPARA, LPL, PINX1, ARL15, LCAT, TYW1B, MAP3K1, PABPC4, PPP1R3B, ATG7, PCSK9, LIPC, CMIP, TMEM176A, FAM117B, SETD2, ANGPTL1, LPA, ABCA1, VEGFA, KAT5, INSIG2, PLA2G6, NAT2, ADH5, LRPAP1, SNX13, ZNF664, ABCB11, IKZF1, HNF1A, SBNO1, IRF2BP2, CSNK1G3, STAB1, MSL2, GPAM, LRP1, APOB, SPTLC3, SLC39A8, GCKR, SOX17, VLDLR, FRK, IRS1, UBE2L3, LRP4, CILP2, UGT1A1, HPR, RBM5, SPTY2D1, BRAP, ASAP3, OR4C46, HNF4A, ZNF648, LDLRAP1, DLG4, PGS1, AMPD3, HMGCR, CPS1, CYP26A1, TTC39B, APOA1, MVK, PEPD, MLXIPL, NYNRIN, GSK3B, ABO, AKR1C4, SCARB1, DNAH11, EHBP1, TOM1, KLF14, LILRA3, ANGPTL3, ST3GAL4
Column: pgen.1008684.s014.xlsx-Sheet1-Unnamed_1
Caption: AA- and Hispanic-specific analyses (CETP-rs183130 and SORT1-rs12740374) rather than the top hit in GLGC (**S11 Table**)  Fine-map of the GLGC reported loci using FINEMAP.(XLSX)  Click here for additional data file

Genes (33): LIPC, ALDH1A2, GATAD2A, PSRC1, ACD, PCSK9, SLC22A1, LPL, SLC12A4, LILRA3, ZNF664, FDFT1, SORT1, NRBP1, SCN11A, POC5, ATXN7L2, MAU2, LCAT, FADS3, ANGPTL3, DOCK7, KLF14, ATRAID, TM6SF2, CAD, CELSR2, FADS1, PPM1G, KRTCAP3, APOC4, SLC5A6, DPEP3
Column: pgen.1008684.s009.xlsx-Sheet1-Unnamed_2
Caption: known regions, showed significant association with TG in visceral adipose tissue (P = 1.4E-6, **S6 Table**)  Significant gene-lipid associations identified in the PrediXcan analysis.(XLSX)  Click here for additional data file

Genes (14): LPL, TG, PCSK9, APOA5, CETP, HSD11B1, APOE, LDLR, ABCG8, ABCA1, SORT1, ANGPTL3, APOB, GCKR
Column: pgen.1008684.s013.xlsx-Sheet1-Table_S10_Fine-map_of_reported_loci_using_AA-specific_LD
Caption: reduction in the number of SNPs except for APOE and LDLR associated with HDL-C (**S10 Table**)  Fine-map of reported loci using AA-specific LD.(XLSX)  Click here for additional data file

Genes (12): LPA, APOA5, ABCA1, PCSK9, APOB, LCAT, APOE, LDLR, CETP, LPL, LIPC, TM6SF2
Column: pgen.1008684.s012.xlsx-Sheet1-Unnamed_4
Caption: monomorphic in European ancestry populations (ABCA1, APOA5, CETP, LCAT, PCSK9, LDLR, APOE and TM6SF2, **S9 Table**)  Independent signals at previously established loci.(XLSX)  Click here for additional data file

Genes (8): PCSK1, GPCPD1, DLC1, DDHD1, MTHFD2, TUT7, B4GALNT3, HLF
Column: pgen.1008684.s008.xlsx-Sheet1-Unnamed_2; pgen.1008684.s019.xlsx-Sheet1-Unnamed_2; pgen.1008684.s017.xlsx-Sheet1-Unnamed_1
Caption: results were generated through meta-analyzing all replication datasets. Ancestry-specific replication results are shown in **S5 Table**  Replication of the nine novel loci.(XLSX)  Click here for additional data file

Genes (7): DDHD1, TUT7, HLF, DLC1, MTHFD2, B4GALNT3, GPCPD1
Column: pgen.1008684.s015.xlsx-Sheet1-Table_S12_Fine-map_of_the_nine_novel_loci_using_FINEMAP
Caption: meta-analysis results using FINEMAP; the variants included in each credible set are shown in **S12 Table**  Fine-map of the nine novel loci using FINEMAP.(XLSX)  Click here for additional data file

Genes (5): LBX2, MTHFD2, B4GALNT3, HLF, GPCPD1
Column: pgen.1008684.s017.xlsx-Sheet1-Unnamed_9
Caption: database [30], or overlapped with enhancer, repressor, DHS and transcribed regions are summarized in **S14 Table**  Novel loci annotation summary.(XLSX)  Click here for additional data file

Paper: PMC7145272
